Paper: PMC7062590
Gene lists read by software from the paper's tables and supplementary files (Rummagene). Names were converted to human gene symbols, whatever the organism studied; row order is not kept.

Column: v1.xml-Table_2-IPA_UP-stream_regulators
Genes (17): JUN, FOS, IL6, SIRT1, IL1B, HRAS, IGF1, TNF, SMAD4, TSC2, FOXO1, MAPK14, PTEN, TGFB1, SMAD3, FOXO3, TP53

Column: v1.xml-Table_3-Gene_symbol
Genes (9): CCND2, CDKN1A, CHEK1, CDK1, ATM, CASP9, SERPINE1, TP53, CDKN2A
